Paper: PMC8026489
Source: Rummagene, which extracts columns of genes from supplementary tables. Genes are given as human symbols even where the study used another organism, and not in the table's order.

Column: v1.xml-Table_1-Biomarker
Genes (5): AFP, HMGB1, ITGB3, LECT2, SPP1
